Gene lists read by software from the paper's tables and supplementary files (Rummagene). Names were converted to human gene symbols, whatever the organism studied; row order is not kept.

Genes (137): KLHDC8A, MAVS, PRPF8, PTEN, MKNK2, API5, PIEZO1, SLC25A5, E2F7, C6orf89, PPP3CB, PPP1R13B, TRA2B, EPHA4, KCTD11, TSPAN33, PAICS, UBXN7, NCOR2, ANKRD33B, RESF1, TFAP2C, FAHD1, KLF4, ANP32E, PHAX, TRIM2, CDKN2A, CDKN1A, UBE2Z, RPS15A, SMCHD1, NR4A3, ERLIN1, BCL2L11, USP6NL, NR2C2, ANXA7, FXR2, CLPTM1, DLAT, RARG, ID4, RALBP1, RPS8, SRSF1, ARSK, CLN8, XPNPEP3, CNOT6, PIK3CA, UHRF1, ESYT1, WDR77, EXTL3, RPS9, STT3A, MTX3, CRK, PDCD4, TPM4, MBNL1, NOTCH1, NAP1L1, PPARA, HK1, CSMD1, EIF1, FASN, DPF2, NF1, PRRC2C, XPO7, NCBP3, CREB1, DVL3, ACTG1, RORA, DDHD2, ZBTB8A, CMPK1, AXL, FEM1B, NUFIP2, ZMYND11, LIX1L, RGP1, KBTBD6, MAPRE1, SDC1, HOXB3, SYNPO, H2AC16, TCF15, H3-5, CDK12, HSPA1B, ZC3H18, RSRC1, LRRC59, PPP1R15B, RAPGEF2, PSD4, PARL, TMED5, HIVEP2, NCOA6, SNX4, SON, BLTP2, PABPC1, COL6A2, HNRNPF, LEMD3, POU2F2, HOXD10, RBM17, DGAT1, ZNF280B, TP53, CRLF3, SFT2D2, PAX6, CRY2, XIAP, TIMM50, ACVR2A, GATA3, GPCPD1, UGDH, PAFAH1B1, MBNL2, TMEM101, LAMC1, DMWD, CHDH, ILRUN
Column: Datasheet1.xlsx-S8-Unnamed_1; Datasheet1.xlsx-S8-Unnamed_3

Genes (141): DNAJC10, PTEN, ENTPD5, DCXR, PGRMC1, TGFBI, TNFSF14, DNAJB9, TFPI, FASN, VIM, COLGALT1, DKK1, NCAM2, PDE4A, GNPNAT1, ANXA1, NTRK3, FSTL3, FKBP14, DUT, HDGF, ADH5, EVL, GSN, GM2A, FN1, ARSB, MAPRE2, TNFAIP8, CHST12, ALDOC, NFASC, MX1, PDGFRA, CRLF1, PLEKHA1, GRB10, LIFR, QPCTL, SERPINH1, PEAR1, YWHAB, DLL1, SH3BGRL3, ASPH, GFER, UNC5B, CMBL, ACADSB, TAPBP, KPNA6, LTBP4, STIM1, NUCB1, COL1A1, TCN2, LDLRAP1, ATXN3, CTSB, TMEM132B, PDXK, UGDH, NOTCH1, SIAE, APOE, RAB22A, PKP2, CNRIP1, UBXN2B, MXRA7, MICB, TACO1, EPHA2, NUDT2, TPI1, ENO1, FGFR1, TIMP3, PDGFRB, SMOC1, NRP1, GSR, PRSS8, PLD3, NDE1, STX7, ANXA11, CDCP1, PLXND1, COL3A1, ZYX, ENG, ADIPOQ, TYRO3, MYOM2, CDKN1B, MTHFD2, ARF4, GNPTG, TXNDC5, OSMR, KREMEN1, NPTXR, STAMBP, LDHA, SERPINA3, FOXO3, CA8, PLOD2, LGALS8, CXCL12, CASP3, CLSTN1, LDHB, STAT1, TPP1, GRN, APP, RAB1A, DDX19A, AGFG1, AKR1B1, IFNAR1, PCNP, COLEC12, AP2A2, MGAT1, DNAJB14, IGF2R, VEGFA, PXDN, C3, B4GALT2, FAHD1, NDRG3, FKBP4, IFNLR1, LGALS3BP, DNAJB6, THBS2
Column: Datasheet1.xlsx-S11-Supplementary_Table_11_The_IV_of_plasma_proteins_regulated_by_upregulated_miRNA

Genes (15): GPCPD1, HSPA1B, CMPK1, ANXA7, PAICS, FASN, PTEN, NOTCH1, ARSK, TPM4, COL6A2, FAHD1, EPHA4, MAPRE1, UGDH
Column: Datasheet1.xlsx-S12-Supplementary_Table_12_The_IV_of_plasma_proteins_regulated_by_downregulated_miRNA

Genes (125): VEGFA, LDLRAP1, AKR1B1, ENG, NOTCH1, PLEKHA1, PXDN, EVL, TGFBI, MTHFD2, GRN, FKBP4, AP2A2, STIM1, KPNA6, PCNP, ARF4, TYRO3, VIM, SH3BGRL3, ATXN3, PDGFRA, PRSS8, MGAT1, DCXR, PLOD2, NUDT2, HDGF, PLXND1, B4GALT2, C3, TNFSF14, ADH5, THBS2, FGFR1, NDRG3, TAPBP, GM2A, CMBL, APP, ASPH, TFPI, MICB, NTRK3, ZYX, CDKN1B, NPTXR, TMEM132B, TPP1, GSR, CTSB, SERPINH1, APOE, DUT, ANXA11, PKP2, UBXN2B, CA8, ACADSB, CASP3, CDCP1, NRP1, GSN, COLEC12, IFNAR1, UGDH, QPCTL, UNC5B, OSMR, COL1A1, NDE1, RAB1A, TNFAIP8, GFER, STX7, ENTPD5, SMOC1, YWHAB, FOXO3, EPHA2, COL3A1, COLGALT1, GNPTG, MXRA7, CXCL12, MYOM2, PLD3, TCN2, DKK1, PDGFRB, TXNDC5, FN1, MAPRE2, KREMEN1, IGF2R, PTEN, ARSB, LTBP4, CLSTN1, LIFR, ANXA1, DLL1, TIMP3, CNRIP1, PEAR1, SERPINA3, SIAE, CRLF1, NCAM2, RAB22A, DNAJB6, DNAJB14, NUCB1, LGALS3BP, NFASC, TPI1, LDHB, MX1, PDE4A, PDXK, ADIPOQ, DDX19A, CHST12, LDHA, IFNLR1
Column: Datasheet1.xlsx-S13-Supplementary_Table_13_Summary_statistics_of_the_causal_estimates_of_plasma_proteins_regulated_by_upregulated_miRNA_on_Essential_hypertension

Genes (7): EPHA4, HSPA1B, CMPK1, MAPRE1, COL6A2, GPCPD1, ARSK
Column: Datasheet1.xlsx-S14-Supplementary_Table_14_Summary_statistics_of_the_causal_estimates_of_plasma_proteins_regulated_by_downregulated_miRNA_on_Essential_hypertension

Genes (24): B4GALT2, PDXK, MICB, PEAR1, SERPINA3, THBS2, TNFSF14, SERPINH1, CXCL12, UNC5B, SMOC1, COLEC12, PDGFRB, NCAM2, NUCB1, TGFBI, CDCP1, COL6A2, NRP1, PLEKHA1, NFASC, VEGFA, ADIPOQ, LGALS3BP
Column: Datasheet1.xlsx-S15-Supplementary_Table_15_Summary_Pleiotropy_statistics_of_MR

Genes (65): NOTCH1, DLL1, NUCB1, NTRK3, ADIPOQ, PDXK, TMEM132B, SMOC1, NPTXR, TIMP3, FN1, TCN2, DKK1, AKR1B1, LDLRAP1, GPCPD1, TNFSF14, COL6A2, UNC5B, PEAR1, RAB22A, PXDN, SERPINH1, ZYX, PDGFRB, NCAM2, COL3A1, CRLF1, ANXA11, CA8, GNPTG, NFASC, CDCP1, C3, VEGFA, TPP1, ENG, ATXN3, COLEC12, IGF2R, NRP1, CMPK1, COL1A1, DCXR, APOE, SERPINA3, ACADSB, CTSB, GM2A, LGALS3BP, EPHA2, TGFBI, MICB, TNFAIP8, ANXA1, LIFR, B4GALT2, PLEKHA1, ARSB, THBS2, ARF4, NUDT2, COLGALT1, PLXND1, CXCL12
Column: Datasheet1.xlsx-S16-Supplementary_Table_16_Summary_heterogeneity_statistics_of_MR

Paper: PMC12901467 (part 2 of 2)
